Paper: PMC12006087
Gene lists read by software from the paper's tables and supplementary files (Rummagene). Names were converted to human gene symbols, whatever the organism studied; row order is not kept.

Column: fphar-16-1550357.nxml-TABLE_4-Symbol
Genes (19): ADORA1, ADORA2A, ADORA3, ADRB2, AKT1, BCL2, CTSK, ESR1, HSD11B1, JUN, MAPK1, MAPK14, ME2, PARP1, PPARA, PTEN, SIGMAR1, TERT, TOP1

Column: fphar-16-1550357.nxml-TABLE_4-Symbol_1
Genes (18): APP, BRAF, CASP3, CDKN1B, CDKN2AIP, FOS, HIF1A, IGF1R, NAMPT, NOX4, PDGFRB, PNP, PPARG, SIRT2, SOD1, STAT3, TNF, XDH

Column: Table2.docx-0-Geng_names
Genes (298): ADA, ADCYAP1, ADK, ADORA1, ADORA2A, ADORA2B, ADORA3, ADRB2, AGT, AK1, AKT1, ALB, APOC1, APOE, APP, ARID1A, ASF1A, ATF3, ATF4, ATM, ATP13A3, ATR, BACH1, BAZ2B, BCL2, BECN1, BHLHE40, BLM, BMAL1, BMI1, BNC1, BRAF, BRPF1, BUB1B, CACNA1A, CASP3, CCAR2, CCL11, CCND1, CD22, CD82, CDC14B, CDC42, CDK4, CDK6, CDKN1A, CDKN1B, CDKN2A, CDKN2AIP, CDKN2B, CGAS, CHCHD2, CHD5, CHRNB2, CISD2, CLDN1, CLN5, CLU, CNOT6L, COL17A1, COQ7, CPEB1, CREG1, CSNK1A1, CTNNAL1, CTSK, CXCL1, CXCL12, CXCR4, DBN1, DDOST, DDX11, DHCR24, DKC1, DMD, DNA2, DNMT3A, DNMT3B, ECRG4, EDN1, EEF1E1, EFEMP1, EHMT1, EIF4E, EIF4EBP1, EIF4G3, ELAVL1, ERCC1, ERCC2, ERCC4, ERCC5, ESR1, EWSR1, EZH2, FANCA, FBXO31, FGFR2, FOS, FOXA1, FOXM1, FOXO1, FOXO3, FOXO4, FTO, GABPA, GATA4, GDF11, GHRL, GJA1, GNRH1, GPR3, GRN, H3C1, H4C1, HBB, HBP1, HELLS, HES1, HIF1A, HNRNPA1, HNRNPA2B1, HOXA9, HRAS, HSD11B1, HSF1, HSPA9, HTT, ICMT, ID1, IFNG, IGF1, IGF1R, IKBKB, IRS1, ITGB4, JUN, KCNE2, KCNQ1, KL, KNDC1, KRAS, LALBA, LAMB3, LDLRAP1, LEMD2, LEO1, LIG1, LIG4, LMNA, LMNB1, LOXL2, MAP1LC3A, MAPK1, MAPK14, MAPKAPK5, MC1R, ME1, ME2, MME, MMP1, MMP7, MORF4L1, MORF4L2, MOXD1, MSRA, MTMR14, MTOR, MYC, MYD88, NAMPT, NFATC1, NFKB1, NLRP1, NLRP3, NME1, NME2, NOG, NOTCH1, NOX4, NR1D1, NR1D2, PARP1, PCNA, PDGFRB, PDHA1, PDPK1, PHB1, PHF12, PIEZO1, PIK3CD, PKD1, PLK4, PML, PNP, PNPLA6, POLD1, POLG, PON1, POT1, POU1F1, PPARA, PPARG, PPARGC1A, PPARGC1B, PPM1D, PPP1R10, PPP3R1, PRDM13, PROP1, PTEN, RB1, RECQL4, REST, RGN, RHEB, RNASET2, RPE65, RSL1D1, RTEL1, RUNX1T1, RUNX2, S100A16, SATB1, SDHC, SERPINE1, SFRP1, SGO1, SIGMAR1, SIRT1, SIRT2, SIRT3, SIRT4, SIRT5, SIRT6, SIRT7, SKP2, SLC13A3, SLC25A46, SLC28A1, SLC28A2, SLC28A3, SLC29A1, SLC29A2, SLC29A3, SLC29A4, SLC4A1, SMURF2, SNCA, SOD1, SOD2, SOX9, STAT1, STAT3, STING1, STK11, STK4, STUB1, SUV39H1, TAGLN, TBX2, TENT4B, TERF1, TERF2, TERT, TFAM, TGFB1, TGFB1I1, TGFBR2, TLR2, TLR4, TMPRSS11A, TNF, TNFRSF1A, TOP1, TP53, TP63, TPH1, TPP2, TRAF3IP2, UBB, UBN1, UBN2, USP16, VHL, VIM, VPS13A, WDR73, WNT3A, WNT5A, WRN, WRNIP1, WWC1, XDH, XPA, XRCC4, YPEL3, ZBTB7A, ZMPSTE24

Column: Table1.xlsx-Sheet1-Unnamed_7
Genes (350): ABAT, ACACB, ACADM, ACE, ACHE, ACP3, ADAM17, ADH1A, ADH1B, ADH1C, ADORA1, ADORA2A, ADORA3, ADRA1B, ADRA2A, ADRA2C, AHR, AKR1B1, AKR1B10, AKT1, ALDH2, ALDH5A1, ALK, ALOX15, ALOX5, ALOX5AP, APP, AR, ARFGEF2, ATP12A, ATP1A1, AURKA, AURKB, AVPR1A, AVPR2, AXL, BACE1, BCHE, BCL2, BRAF, BRD4, CA1, CA12, CA14, CA2, CA3, CA4, CA5A, CA7, CA9, CACNA1B, CACNA1C, CCNC, CCR1, CCR5, CD38, CDC25A, CDC25B, CDK2, CES1, CES2, CETP, CHRM1, CHRM2, CHRM3, CHRM4, CHRM5, CHRNA2, CNR1, CNR2, COL1A1, COMT, CPB1, CRHR1, CTH, CTSB, CTSC, CTSD, CTSF, CTSK, CTSL, CTSS, CTSV, CXCR1, CXCR2, CYP11B1, CYP11B2, CYP17A1, CYP19A1, CYP24A1, CYP27A1, CYP2A6, CYP2C19, CYP2D6, CYP51A1, DAO, DHODH, DOCK4, DOCK5, DRD1, DRD2, DRD4, DRD5, DUSP1, DUSP3, EGFR, ELANE, EPHX1, EPHX2, ERBB2, ERN1, ESR1, ESR2, F2, F2R, FAAH, FABP1, FABP3, FABP4, FADS1, FAP, FFAR1, FGFR1, FGR, FLT3, FLT4, FYN, G6PD, GABRA1, GABRA2, GABRA3, GABRA6, GABRB3, GLI1, GLI2, GLRA1, GLRA2, GNA15, GOT1, GPR35, GRK6, GRM1, GRM2, GRM5, GSK3B, GSR, GSTP1, HCRTR1, HCRTR2, HDAC4, HDAC5, HDAC7, HDAC8, HMGCR, HMOX1, HRH1, HSD11B1, HSD11B2, HSD17B2, HSD17B3, HSP90AA1, HSPA1A, HTR2B, HTR6, HTR7, IARS1, IDH1, IDO1, IGF1R, IL10, IL2, ILK, IMPDH2, INSR, ITGB5, JAK1, JAK2, JAK3, JUN, KCNA5, KCNH2, KCNJ5, KCNJ6, KCNK3, KCNK9, KDM4C, KDM4E, KDR, KIF11, LCK, LIPE, LYN, MALT1, MAOA, MAOB, MAP2K1, MAP3K14, MAP3K8, MAPK1, MAPK10, MAPK11, MAPK14, MAPK3, MAPK8, MAT1A, MB, MC4R, MCL1, MDM2, ME2, MEN1, MGLL, MIF, MKNK2, MMP3, MPI, MPO, MSR1, MTNR1A, MTNR1B, NAAA, NAMPT, NMUR2, NOS1, NOS2, NOS3, NOX4, NPC1L1, NPY5R, NQO2, NR1H2, NR1H3, NR1H4, NR1I2, NR1I3, NR3C1, NR3C2, NTSR1, NUAK1, OTC, P2RX1, P2RX7, P2RY1, PABPC1, PANK3, PAOX, PARP1, PARP3, PDCD4, PDE10A, PDE3A, PDE3B, PDE4B, PDE4D, PDE5A, PDE7A, PDGFRB, PFKFB3, PGR, PHLPP1, PIM1, PIM3, PIN4, PLA2G1B, PLA2G2A, PLAT, PLAU, PNP, POLB, PPARA, PPARD, PPARG, PREP, PRKCA, PRKCD, PRKCH, PRKCQ, PSEN2, PTGDR2, PTGER2, PTGES, PTGS1, PTGS2, PTK2, PTK2B, PTPN1, PTPN11, PTPN2, PTPN6, PTPRC, RAF1, RASGRP3, RBP4, REN, RIPK2, RIPK3, RORA, RORC, RPS6KA3, RPS6KA5, S1PR3, SCN5A, SCN9A, SERPINA6, SHBG, SIGMAR1, SIRT2, SLC6A15, SLC6A2, SLC6A3, SLC6A4, SLC7A1, SLC7A4, SOAT1, SOD1, SPHK2, SQLE, SRC, SRD5A1, SRD5A2, SREBF2, TAAR1, TACR1, TAS2R31, TBXA2R, TDP2, TEK, TERT, TGFBR1, TGM2, TIMP2, TLR9, TNF, TNKS2, TNNC1, TOP1, TOP2A, TRPA1, TRPC3, TRPC6, TRPM8, TRPV1, TSPO, TTL, TYK2, TYMS, UGT2B7, VCAM1, VCP, XDH
